Gene lists read by software from the paper's tables and supplementary files (Rummagene). Names were converted to human gene symbols, whatever the organism studied; row order is not kept.

Genes (23): ZIC4, PTPRN2, PITX2, HOXC10, LHX2, SKAP2, PDE4D, TNFRSF8, TBX15, HOXA6, PROM1, SIM2, OR10G3, C4BPB, C10orf90, HOXA5, LMX1B, TBX5, HOXA2, HOXA3, SP100, TSNARE1, TMEM79
Column: Table_3.XLSX-A_vs_GF_in_apples_AT-UCSC_RefGene_Name_0
Caption: were considered in preadipocytes. The lists of DMS in each group are reported in **Supplementary Table 3**  List of differentially methylated sites between A and GF in 10 apple-FAT, 7 pear-FAT, 10 apple preadipocytes and 7 pear preadipocytes. Anova, adj p-value < 0.001, (A β-value)-(GF β-value) ≥ 0.2  Click here for additional data file

Genes (14): SIM2, TNFRSF8, LHX2, HOXA5, HOXA2, HOXC10, MPZL3, MAB21L1, TBX5, LMX1B, HOXA6, PROM1, TBX15, CDH1
Column: Table_3.XLSX-A_vs_GF_in_Pears_AT-UCSC_RefGene_Name_0

Genes (789): PCSK2, NRG1, RHOBTB3, HPSE2, OR5I1, CADM1, INPP5D, LCMT1, EDEM3, CCBE1, C10orf90, NLRC5, CLEC2A, ATXN1, IFT140, SLC9D1, TTC24, SNCAIP, PDZRN4, FGD5, SLC6A3, DIO2, PRKCA, ANO4, MEGF11, LHX2, HOXD8, TMEM114, BCAT1, HTR4, INSL6, TLE3, ITGAL, DOCK1, AP3M2, PITPNM2, IKZF3, SHANK2, DISC1, RYR3, VAC14, RCC1, SAMD12, DACH1, ADCY1, KIF5C, TMEM79, MTSS1, TOX2, TMEM132D, MKX, ZW10, PSMG3, CACNB2, SKAP2, COL22A1, TBX4, BNC1, IRAG1, RNF43, MEIS2, CTNNA2, PRCC, STARD13, PFKFB3, KCNH8, UST, KYNU, LDAH, EFCAB11, WWOX, HERC1, EXOC6B, DMRT3, DPP10, RPH3AL, IRF8, RHOH, CPA6, SPAG6, ANKRD44, GPR75-ASB3, PLCXD2, ZRANB2, FBN3, MDN1, SEMA3A, ABR, TRANK1, PTPRD, HOXA3, LRBA, ST6GALNAC5, KLHL14, UNC93A, HS3ST3A1, GALNT15, CAMTA1, HS3ST4, ATXN7L1, UNC5A, TAF2, SUN3, KDR, SYNJ2, ZNF541, SVOPL, MTFR1, SLFN14, DCXR, MX1, HOXD3, GPRIN3, CLEC2B, CCDC88C, GULP1, C7, CCSER1, BEND6, MSH3, SALL1, SYTL3, AFTPH, PM20D1, HOXC11, CPS1, GPR158, ABCG8, TPCN1, ZFP30, RASGRF2, SHROOM3, RAMP1, TANC1, NXPH4, DAB1, OPCML, MGAT4A, EPHA5, PDHX, IGF1R, ELAVL4, C3orf49, PITX1, THSD7A, CDH1, IFT81, TBC1D16, ADAMTS18, RORB, DNAJC19, PTPRN2, DPF3, PATJ, INPP5A, BMP10, DDC, ZIC1, ETV6, WIF1, CCDC175, SINHCAF, SIGLEC9, SRRM4, LYLDT1, CACNA1B, VWA3B, SYTL2, XPO6, PTK2B, CRISPLD2, CYP26B1, BAALC, CALHM4, RBFOX1, DEUP1, TRAT1, DNAH17, KCNJ2, IL18RAP, CNOT6, DNAH12, GSE1, PTBP1, PYDC2, WDR72, PINX1, SASS6, HBB, XKR6, ICA1, PPFIA2, NELL1, MAN1C1, SPATS2L, SDK2, COMP, ABLIM2, NOS2, CBFA2T3, CEP112, TMC7, SULT2B1, TPK1, GREB1, MICAL3, JHY, STXBP4, PALM2AKAP2, AMPD1, MCTP2, NBEA, SHPRH, PROP1, HOXD10, FOXK1, SLIT1, KCNJ6, MTMR9, GPX5, EFR3B, AQP1, PGLYRP1, TFAP2B, RIMS1, CCDC150, UBE2T, CTPS1, OR51E1, BACE2, UPP2, UBAC1, LRP1B, C4BPB, POLD3, MGLL, CHN2, PACRG, CYFIP2, REV1, WNT9B, MAGI2, ABRAXAS2, MLH3, PALD1, FAM135A, TFF1, FAM168A, MEF2C, GRIA4, CATIP, AARSD1, RNF32, ROR1, GRIN2A, GCLC, RSRC1, GNA12, STK36, RNFT2, ETV1, TBX15, SYT4, SLAMF1, NEURL1B, KCTD12, CR1, ADGRF3, GPR83, RASA3, MECOM, AGXT2, TMEM207, RAB27A, CYP2C9, ZFYVE28, MEIS1, PTPRR, CNGB1, SMYD3, MYH6, PRMT8, SMOC2, AUTS2, SRGAP3, WT1, NLK, TMEM97, CXADR, NELL2, OR2D2, SYT1, CMIP, NEDD9, BCAS3, PAK2, PDE6A, SERPINB11, NSMAF, DOCK5, ALX1, PRTFDC1, KMT2C, SCUBE1, CSMD2, FGFBP1, GDF6, PHF3, PCDH7, SYNDIG1, NPAS3, TRAK2, CTTNBP2, CNTNAP5, PARVB, SIAH3, MDM2, PDE7A, NAT2, FAM13B, POLQ, PRKAG2, NCOA1, RPTOR, DTHD1, MYLK3, GLIS3, PRUNE2, FLOT1, HOXC10, JAML, POU6F2, PDE1A, ESRRG, HOXC12, SLC12A6, HOPX, TAAR6, SNAP91, MACROH2A1, CLEC3B, JAKMIP1, OR9Q2, ADAM28, SRCIN1, PDE4D, MRTFB, PTPRC, SMAP2, PPDPF, VPREB1, SV2C, NCOR2, UROC1, MAB21L1, HOXA9, ADGRE3, ETFBKMT, STX2, PKD1L2, PLPBP, VRK2, LRRC8C, PRR5, TIAM2, PTP4A2, EBF1, RIPK4, DNAH5, NTSR1, RBPMS, IGFBP2, COL26A1, ARHGAP31, HSDL2, FBP1, ZFHX4, OPN5, SCNN1B, CACNA1H, TGM4, CACNA1D, SGCE, PIP5K1B, HDAC4, LAMA2, MTHFD1L, KIF26B, HSD17B12, GRIK5, BABAM2, CDC42BPB, TNFRSF8, DNAJC9, LRGUK, FAM184A, TRMT44, TOLLIP, UNC5C, MINAR1, SPTB, CACNA2D1, ALB, CDH4, DNAJC1, DIP2C, TMIGD3, SPSB1, STAMBPL1, SATB2, GLI2, NRCAM, CEP55, HS3ST3B1, FHOD3, TENM2, EYS, NHSL3, NKAIN2, IGFL2, ST18, MGRN1, PPM1H, GCKR, WASHC5, OR51G2, SEC14L6, MCTP1, TMEM132B, UTS2, TBX3, LAMA4, MAST2, ASTN2, KRT33A, NTRK2, GLB1L2, PCSK6, APBA2, GRM3, TYK2, SULF2, RAB20, BARX2, SP100, RIT2, LNX2, SLC38A11, ZNF85, TFF2, EPS15, ZFAT, IQCF2, COLEC11, HOXA1, DOCK2, ADCY10, RAP1GAP2, MPZL3, C8B, CELF4, SCHIP1, CDK2AP1, CCDC148, ZNF148, UBE2E1, TMX1, NRXN3, ARHGEF28, TBC1D31, CPED1, TMEM140, PRDM16, PTPRE, CD48, MMP3, ANXA4, PCNX1, USP43, MIS18BP1, ESCO2, PALLD, MSI2, RABGAP1L, HOXA7, CORIN, DNM3, HOXC13, MTHFD1, ZP2, HOXA5, PKHD1, KCTD16, ATF3, SSBP3, ST8SIA6, MKRN2OS, ADARB2, TDRD3, PPP1R37, FGF12, COBL, DGKG, MAPK10, NEBL, KIF13B, ACOT6, CLEC16A, RUNX1, SEZ6L, NUDCD1, ATP4B, TMPRSS3, CCDC14, SLC45A4, TMEM218, ZNF804B, GRM8, ATG13, UGT8, MOB3A, TREML4, ADAMTS6, SORBS2, PPP1R12A, STOML3, ZNF214, SLC6A18, ABCG1, OR10G3, MYOM2, PIK3AP1, CHLSN, ALPK1, ZNF385B, DIAPH3, SNX27, RGS12, PAQR5, ISL1, DCHS2, ERRFI1, SLC24A2, CADPS, SYT10, PADI2, EYA2, VPS13B, MYO5C, ALX4, TRIM21, SIM1, SIM2, CDH13, TLR4, ANXA11, ESM1, S100PBP, TMEM266, TSPAN15, PBX1, TAF4, NT5C2, MOBP, BEND4, OR10G9, ALDH9A1, MAPRE2, SNX25, SCYL3, BRDT, CCL23, REEP1, NPFFR2, FBXO25, TIAM1, RNF14, LEFTY2, HAND2, PGM1, GALNT14, HOXD9, SUCLG2, HLCS, IGF2BP1, ZBTB16, UACA, RNF139, SV2B, LDB2, IMPG2, ABHD13, RGS20, TAL2, MGST1, MBTD1, AMER2, C2orf80, AXIN1, OSBP2, NTF3, DGKQ, NUBPL, SIDT1, PBX3, CAMK1D, CHRNA7, OR6P1, LMX1B, CTIF, CNTN4, TSC22D1, GRIP1, FHIP1A, FBXO40, FHL5, ZIC4, MAFB, TBCD, KRT74, TBX5, PZP, TGFA, NR5A2, GMCL2, ANK3, DAB2IP, SMARCAL1, RGS6, REP15, GCNT2, SHOX2, MAD1L1, PCGF5, KCNK10, EFCAB5, NOL4L, NTM, GREM1, NSD3, ARL14, MAEL, DNAAF5, OR6M1, GALNTL6, STK32A, ALKAL1, WFDC8, NYAP2, PRKN, SLC41A3, LHPP, PTPRO, FRMD4A, OR6K6, PTGES, PDK4, TP53BP2, SPAG16, SUMF1, PITPNC1, XKR4, UMODL1, PPP2R5C, ZDHHC14, HOXB8, SOX5, PTGR3, CD96, EMX2, LILRB5, TPH2, NGEF, VXN, FHL2, CCHCR1, MAP3K13, CTNNA1, GALNT11, FAM81B, ZNF92, ENKUR, SLC26A9, LACTB, PAPSS2, UNC79, TUBGCP6, SRD5A2, APC2, CENPP, MSX2, DGKI, ACSM3, AKAP13, TRIM54, CCDC27, BRD7, SNX31, PARVG, DCDC2, ZBTB38, SENP7, FGD3, ARHGAP44, KCNQ3, PDE11A, PIEZO2, ANKRD33B, FOLR1, CADM2, CECR2, CFAP77, AP5M1, ZNF827, ZMIZ1, PLB1, GABRB1, CRPPA, PDZRN3, DGCR2, SCN9A, PRKAR1B, CAPN9, LRRC43, PLG, KSR1, CLIC5, ST8SIA4, TRAK1, HMGA2, CFTR, SLC25A21, ENOX1, CSMD1, HOXA6, BACH1, NR4A3, TSNARE1, PPM1L, CST5, PROM1, PHLDB2, USH2A, DPPA3, TTC3, OCA2, ALPK2, LGSN, HOXD4, SEMA6A, PITX2, TMEM178A, SYT14, COL6A6, CCDC152, TRIM14, PAK1, GRAMD2A, OR6N2, RETREG1, MYO5B, HOXA2, TNNI3K, SIRPA, SORCS1, CHST8, TRAPPC3L, FOXN3, PLK4, RNF220, RDH14, SLC30A8, RTTN, NRXN1, ATXN7, SNAP47, TRIM2, FAT3, LTBP1, FARP1, LCOR, MERTK, MPP7, FERD3L, CCDC57, SPMIP2, ROS1, EN1, SALL3
Column: Table_3.XLSX-A_vs_GF_in_Apples_Pread-UCSC_RefGene_Name_0

Genes (97): ZIC1, SP100, FRMD4B, ABHD13, MAB21L1, FAT3, GRM8, CTNNA3, MAPRE2, GNA12, ST8SIA6, CYP2C9, INSL6, PRKN, GPR160, ZIC4, PCGF5, VPREB1, IMPG2, SPAG16, MAP3K13, PROM1, CLEC2B, CPXCR1, C8B, MIS18BP1, CDH13, LMX1B, TMEM79, SPSB1, HOXC10, TBX5, UNC5A, ABCG8, TRMT44, DNAJC9, LTBP1, ZP4, PBX1, HBB, TNFRSF8, DCXR, FBXO40, JHY, SVOPL, PITX1, KRT74, PLCXD2, TBX15, EN1, C10orf90, DNAH5, PLB1, PLK4, ZNF85, SFXN2, ADGRE3, FHIP1A, TMEM132D, GCKR, XKR6, PGLYRP1, FBXO25, MSI2, GPR158, TFF2, LNX2, MYLK3, ADCY1, CACNB2, RASAL2, CFAP77, PTPRN2, CD96, P3H2, AP5M1, SUMF1, SHOX2, BIRC3, MPZL3, ATXN1, OR2D2, ESM1, SLAMF1, IGF1R, WASHC5, FGD3, SLC12A6, CDH1, HERC1, CLIP2, PIK3AP1, STK36, CATIP, TSNARE1, RPTOR, RNF14
Column: Table_3.XLSX-A_vs_GF_in_Pears_pread-UCSC_RefGene_Name_0

Genes (28): ATXN1, VPREB1, STK36, MAPRE2, ESM1, SVOPL, SP100, RPTOR, CLIP2, DCXR, RNF14, MAP3K13, P3H2, ZIC1, ABCG5, AP5M1, CD96, BIRC3, MRPS9, TFF2, PLCXD2, TMEM79, PLB1, MSI2, TBX15, PCGF5, TSNARE1, SLAMF1
Column: Table_3.XLSX-A_vs_GF_in_Pears_pread-UCSC_RefGene_Name_1

Genes (183): MCF2L, ZRANB1, ZDHHC4, KRTAP3-3, KCNN2, KCNIP4, LNX1, WRAP73, NOL11, SH3RF1, GSTM1, PHACTR3, TMEM35A, GREB1, SIRPB1, RPS4Y1, DACT2, NCF4, LRRC8D, GRID2IP, USP17L1, SPSB4, P3H2, PDLIM5, AAMDC, PDE11A, DUSP22, PRKCZ, CNNM3, COPS8, GAB2, MRTO4, VDR, RPL9, CEP112, MED16, RWDD3, ZNF746, CETP, PCDH11Y, PPIF, KCNMB3, B3GALT1, OSBPL1A, ADCY8, TMC3, MTUS2, RTL4, POLE, CARMIL1, CPNE4, ACAN, GABRB1, GPLD1, ERN2, LUZP1, BRF1, CLIC6, GP5, ATL2, TSPY2, TSPY4, BRI3BP, ADCY9, EGFR, NTN4, EXOC7, HMGCL, GNAQ, SLC50A1, VAV2, G2E3, MAEL, HOOK2, CIMIP5, ZFY, FAM124A, C2orf42, CTNND2, AATF, BBX, XYLT1, NAT8, MXRA7, SLC25A21, BMPR1B, ABCC1, DCDC2, LRIT2, SFI1, UBE2F, NTNG2, RHOH, RPS6KA2, CCDC14, SLIT3, ROCK2, DNAJC5B, MYOM2, HLA-C, CLASP1, PLEKHA7, FOXK1, HIPK2, DNAJC7, TPK1, OPCML, RIPOR3, PTK2B, FLNB, EFS, TAPBP, MB21D2, MSI2, GRID2, IARS1, PTPRG, CYFIP1, HLCS, TRIM15, ABTB3, CPLX2, TRPS1, HMG20B, PSMD14, UTY, MYT1L, SLC7A9, ADARB2, FAM43A, TULP4, UVSSA, ERAP1, EXOSC10, ATP12A, GFOD2, MEPE, WDR41, NRGN, BANF2, MYO18B, ARHGAP22, PCSK6, SKA2, TTC22, ASCC3, LRPAP1, DYRK4, FDXR, SOS1, AGPAT3, PTPRN2, DNAJA3, STIMATE-MUSTN1, LSAMP, PLEKHG4B, TLR6, ZNF365, GTF2IRD2B, LURAP1L, CEP72, NEDD4L, L3HYPDH, SH3BP2, PCNT, PCCA, FNDC3B, PAWR, CYP2U1, LHFPL2, RPS4Y2, METAP2, HLA-DQA1, BIRC3, ABLIM1, LIMS1, CREB3L1, WDR88, SLC25A37, PPARD, MRPL1, HLA-DQB1, SHANK2
Column: Table_1.XLSX-Apple_vs_Pear_in_ABD_AT-UCSC_RefGene_Name_0
Caption: were differentially methylated between apples and pears in A-FAT and GF-FAT, respectively (Figure 1A, **Supplementary Table 1**)  List of differentially methylated sites between 10 Apple and 7 Pear-shaped women in A-FAT, GF-FAT, A-preadipocytes and GF-preadipocytes. Anova, p-value < 0.05, (Apple β-value)-(Pear β-value) ≥ 0.2  Click here for additional data file

Genes (203): OPCML, RAI14, MB21D2, PKNOX1, PSMD14, POLE, HLCS, SLC7A9, RNF103, TTC22, CEP170B, FAM228B, MXRA7, LCLAT1, TPK1, AGBL1, BIRC3, CCDC169, METTL15, GREB1, BANF2, NCF4, ERN2, PHACTR3, MEPE, TMC3, ADAMTS18, DACT2, PTK2B, MED16, PCSK6, AGPAT2, NLGN4Y, TLR6, FOXK1, MSI2, COXFA4L2, HLA-DQA1, EGFR, RADIL, PCCA, EXOC7, SHANK2, ERAP1, HIPK2, SDK1, SIRPB1, CASR, TSNARE1, FRAS1, RTKN2, ASCC3, GFOD2, HBE1, DEFA6, ZNF365, ADAMTS2, CARMIL1, OR5H15, PPARD, KIAA0513, MBOAT1, SFMBT1, L3MBTL4, DNAJA3, PLEKHG4B, SH3BP2, LRIT2, VDR, FLNB, WDR88, USP17L1, TRAF3, MTUS2, SLC26A3, RPL9, MYO18B, ATL2, OR2A25, NRXN1, SPSB4, RWDD3, SLC6A18, ANLN, SKA2, GAB2, RIPOR2, WRAP73, BRI3BP, RARS1, TSPY4, DGKI, PTPN21, CLEC1B, CLIC6, UVSSA, PTPRG, PLEKHA1, FNDC3B, SLC25A37, PLK5, WDR41, PTGER1, VAV2, SLIT3, B3GALT1, GRID2IP, CELF2, PRKCZ, ZBTB20, XYLT1, BICD1, DCDC2, PDE9A, PYDC2, TVP23B, RBMY1F, DOCK1, LSAMP, BRF1, WDR18, UBE3D, TMSB4Y, DDX3Y, RPS4Y2, MGAT5, TSPY2, METAP2, SLC25A21, GABRB1, HOOK2, HLA-DQB1, COPS8, MRPL1, CPNE4, SOS1, CREB3L1, SCD, LIMS1, AGPAT3, UBLCP1, ROCK2, PLEKHA7, GLT1D1, CNNM3, AGAP1, RTL4, TRPV1, RNF182, CETP, DNAJC7, PIAS4, ACAN, UTY, LRPAP1, MRTO4, DYRK4, EFS, ZDHHC4, CEP72, PAQR4, STARD13, LUZP1, OLFM3, PCNT, AKAP6, RPS6KA2, ADARB2, UBE2F, TLN2, EMB, PLEKHA2, HMG20B, CLASP1, MCF2L, TFAP2A, MINDY4, TTC27, NRGN, EXOSC10, CPLX2, KCNMB3, TRPS1, AAMDC, ZZEF1, THSD4, SORCS2, PLN, ARHGAP22, C14orf119, CIMIP5, DNAJC5B, IARS1, SRY, CCAR2, FDXR, NR3C2, CEP112, NDUFS6, ZNF28, SGMS1, GPLD1, MAGI2
Column: Table_1.XLSX-Apple_vs_Pear_in_GF_AT-UCSC_RefGene_Name_0

Genes (176): DNAJC5B, SKA2, BRI3BP, EXOSC10, DENND2A, ZNF365, MXRA7, HOOK2, CD38, GSTM1, POLE, BRF1, AATF, USP9Y, LUZP1, GNAQ, RWDD3, MTUS2, AAMDC, ACSF3, BANF2, GREB1, GPLD1, RPL9, SPSB4, MEPE, FARS2, CLASP1, LRIT2, PTPRG, TTC22, CDH5, XXYLT1, CELF2, WDR41, HLA-A, PPIF, CREB3L1, ABLIM1, PCNT, ADCY8, CPLX2, SLC25A37, CCAR2, RAMP3, DPF3, DGKQ, ZFYVE28, USP17L1, TSPAN9, RTL4, NEDD4L, UBE2F, PCCA, WDR18, ANKRD61, MB21D2, NCF4, KCNMB3, TAB1, FOXK1, MCF2L, PTPRN2, DGKI, PPP2R5E, LSAMP, SORCS2, HLA-DQB1, GALNT9, ADARB2, PLEKHA2, UBTFL1, GRIN3B, METAP2, GFOD2, PTK2B, ARPC2, PPP3CC, ZNF790, LHFPL2, FLNB, ARHGAP22, VDR, PLEKHG4B, BIRC3, ADCY9, NRXN3, SH3BP2, PPARD, SLC7A9, FANCI, GP5, B3GALT1, TMSB4Y, COPS8, NPHP4, ZDHHC4, ADAMTS2, SLC25A48, DNAJA3, WDR88, TSPAN4, DCDC2, CNNM3, SOS1, DOCK1, HIPK2, COXFA4L2, MYO3B, CIMIP5, NOS1, TRPV1, IL32, DUSP22, RPS6KA2, AGPAT3, MRTO4, TPK1, IL2RA, MAEL, SIRPB1, XYLT1, ERICH1, TRPS1, ZNF28, TLR6, WDR90, ASCC3, ATL2, UVSSA, SLIT3, SLC8A1, EGFR, IARS1, SFI1, EFS, CDH4, HLA-DQA1, GRID2IP, KRTAP3-3, KBTBD11, ABCA4, WRAP73, ROCK2, LCLAT1, LCE2D, MED16, CLIC6, ADAM12, PLEKHA7, CEP72, PITPNC1, ERAP1, ERN2, HLCS, AGAP1, MRPL1, CMTM8, FAM228B, SLC25A21, CYP2U1, SHANK2, CARMIL1, TULP4, SLC6A18, MYT1L, LPCAT1, LIMS1, TMEM35A, LURAP1L, KCNN2, GABRB1, BMPER, PSMD14, PLCB1, NRGN
Column: Table_1.XLSX-Apple_vs_Pear_in_A_pread-UCSC_RefGene_Name_0

Genes (188): PCCA, SHANK2, LRIT2, FOXK1, METAP2, RPL9, PPIF, MINDY4, UBE2F, MED16, GBP6, GRID2IP, SLC8A1, CLIC6, SLC25A48, NTN4, KIAA0513, PAQR4, NOS1, BANF2, DENND2A, EGFR, ADCY8, DOCK1, RWDD3, CTNND2, BIRC3, TXNRD1, IARS1, ARPC3, GFOD2, WDR90, HEATR5A, AKAP6, PPARD, LSAMP, PLEKHA7, RAI14, WRAP73, TTC22, TULP4, ERN2, ATL2, TMC3, ENPP7, VDR, LCLAT1, SKA2, CPLX2, ZFYVE28, FBLN2, HLCS, GABRB1, EXOSC10, PTPRG, SLC25A21, GALNT9, XYLT1, CIMIP5, SOS1, UBTFL1, MCF2L, LIMS1, RBMS3, HLA-DQA1, GPLD1, SH3BP2, RPS6KA2, CLASP1, MRTO4, EXOC7, ASCC3, EFS, USP17L1, KBTBD11, DGKQ, AGPAT3, ADAM12, SORCS2, OBI1, ELSPBP1, ULBP1, CYP2U1, FLNB, ADAMTS2, MXRA7, UVSSA, SLC26A3, ARPC2, TPK1, GREB1, SLC7A9, MYO18B, HMG20B, KCNN2, DNAJC5B, PLEKHA2, PPP2R5E, MRPL1, PCSK6, SLC25A37, COXFA4L2, CREB3L1, ZNF365, PITPNC1, PPP3CC, BRF1, PRKCZ, PDLIM5, CELF2, CPNE4, FRAS1, WDR18, ABLIM1, DGKI, LCE2D, FLI1, TAB1, MEPE, POLE, TLR6, B3GALT1, CEP112, KCNMB3, ABCA4, CEP72, THSD4, PRKCA, DCDC2, SLC6A18, ZNF12, WDR41, ADARB2, CDH5, POR, MAEL, SPSB4, CCAR2, AAMDC, PTPRN2, LRRC27, TSPY1, ABTB3, RPTOR, PDE1A, LUZP1, ERAP1, GRIN3B, PLCB1, XXYLT1, MTUS2, NRGN, PCNT, CDH4, LURAP1L, CD38, CARMIL1, PTK2B, HIPK2, PSMD14, PLEKHG4B, GSTM1, RAB27A, RTL4, TRPV1, DNAJA3, ADCY9, CNNM3, ZNF790, SIRPB1, TRPS1, ARHGAP22, MB21D2, ERICH1, TTYH2, FDXR, HOOK2, GNAQ, VAV2, GP5, AATF, COPS8, WDR88, ZDHHC4, FAM228B, MYT1L, NCF4, KLHL29
Column: Table_1.XLSX-Apple_vs_Pear_in_GF_pread-UCSC_RefGene_Name_0

Paper: PMC8358448
